Gene lists read by software from the paper's tables and supplementary files (Rummagene). Names were converted to human gene symbols, whatever the organism studied; row order is not kept.

Genes (30): PPARA, IGF1, AKT1, PPARG, MAPK8, MAPK1, GSK3B, SRC, MMP9, GRIN2B, ESR1, NOS3, STAT1, JAK2, HRAS, F2, EGFR, PTPN11, CASP3, VEGFA, IL2, CCL2, MTOR, MMP2, MAPK14, MAP2K1, PIK3CA, INS, ERBB2, ALB
Column: fnagi-14-822480.nxml--Unnamed_1
Caption: nine core genes and their interacting lines were screened and visualized (Figure 1D and **Table 4**)  109 core genes and their interactionALBAKT1INSSRCVEGFAEGFRCASP3IGF1HRASMMP9ESR1MTORPPARGCCL2ERBB2MAPK1STAT1IL2MAPK14PTPN11MMP2JAK2MAPK8NOS3PIK3CAMAP2K1GRIN2BPPARAGSK3BF2

Paper: PMC9031729
